Gene lists read by software from the paper's tables and supplementary files (Rummagene). Names were converted to human gene symbols, whatever the organism studied; row order is not kept.

Genes (5): ELP3 WTAP TRDMT1 METTL3 FTO
Column: krnb-11-12-992279.nxml--Gene
Caption: Drosophila and zebrafish models for RNA modification genesELP3FTOMETTL3TRDMT1U26, U44, U78WTAP

Paper: PMC4615230
